Source: Rummagene, which extracts columns of genes from supplementary tables. Genes are given as human symbols even where the study used another organism, and not in the table's order.

Genes (109): ABCG2, ACO1, ALAD, ALAS1, ALAS2, ATP6AP1, ATP6V0A1, ATP6V0A2, ATP6V0A4, ATP6V0B, ATP6V0C, ATP6V0D1, ATP6V0D2, ATP6V0E1, ATP6V0E2, ATP6V1A, ATP6V1B1, ATP6V1B2, ATP6V1C1, ATP6V1C2, ATP6V1D, ATP6V1E1, ATP6V1E2, ATP6V1F, ATP6V1G1, ATP6V1G2, ATP6V1G3, ATP6V1H, BDH2, BOLA3, CAND1, CD44, CIAO1, CIAPIN1, CP, CPOX, CUL1, CYB561A3, CYBRD1, FBXL5, FDX1, FDXR, FECH, FLVCR1, FLVCR2, FTH1, FTL, FTMT, GFER, GLRX3, GLRX5, HAMP, HEPH, HFE, HMBS, HMOX1, HMOX2, HSCB, HSPA9, IBA57, IREB2, ISCA1, ISCA2, ISCU, LCN2, LYRM4, MCOLN1, MCU, MMS19, NCOA4, NDOR1, NEDD8, NFS1, NFU1, NUBP1, NUBP2, NUBPL, PCBP1, PCBP2, PCBP3, PCBP4, PPOX, PRNP, RAB7A, RPS27A, SCARA5, SKP1, SLC11A2, SLC22A17, SLC25A28, SLC25A36, SLC25A37, SLC25A38, SLC39A14, SLC39A8, SLC40A1, SLC46A1, STEAP2, STEAP3, TCIRG1, TF, TFR2, TFRC, TSPO, UBA52, UBB, UBC, UROD, UROS
Column: 42255_2025_1352_MOESM2_ESM.xlsx-Table_2_-_iron_gene_set-ABCB7

Genes (6): AXL, EGFR, MITF, SOX9, TCF4, ZEB1
Column: 42255_2025_1352_MOESM18_ESM.pdf-1-Unnamed_0

Genes (6): AXL, EGFR, MITF, SOX10, TCF4, ZEB1
Column: 42255_2025_1352_MOESM18_ESM.pdf-1-Unnamed_4

Paper: PMC12460178
